Gene lists read by software from the paper's tables and supplementary files (Rummagene). Names were converted to human gene symbols, whatever the organism studied; row order is not kept.

Genes (1848): A2M, AAK1, AASS, ABCA1, ABCA10, ABCA6, ABCA8, ABCB1, ABCC1, ABCC4, ABCC8, ABCC9, ABHD17B, ABI3BP, ABL1, ABL2, ABLIM1, ABLIM2, ABR, ABTB2, ACE, ACER3, ACKR1, ACKR2, ACKR3, ACSL4, ACTA2, ACTB, ACTG1, ACTG2, ACTN1, ACVRL1, ADAM10, ADAM19, ADAMTS1, ADAMTS12, ADAMTS15, ADAMTS2, ADAMTS4, ADAMTS6, ADAMTS9, ADAMTSL1, ADAMTSL3, ADARB2, ADCY3, ADCY5, ADD1, ADD3, ADGRB3, ADGRD1, ADGRE3, ADGRF5, ADGRG6, ADGRL2, ADGRL3, ADGRL4, ADH1B, ADIPOR2, ADK, ADM, ADRB1, AEBP1, AFAP1, AFAP1L1, AFDN, AFF1, AFF2, AFF3, AGAP1, AGTR1, AHCTF1, AHI1, AKAP12, AKAP13, AKAP6, AKR1C1, AKR1C2, AKT3, ALCAM, ALDH1A2, ALDH1A3, ALDOA, AMBRA1, ANAPC16, ANGPT1, ANGPT2, ANK2, ANKDD1A, ANKRD10, ANKRD17, ANKRD28, ANKRD44, ANKS1A, ANO2, ANTXR1, ANXA1, ANXA2, ANXA3, ANXA5, ANXA6, AOC3, AOPEP, AOX1, APBB2, APLN, APOD, APOE, APOL3, APOLD1, APP, ARF4, ARGLU1, ARHGAP10, ARHGAP12, ARHGAP15, ARHGAP18, ARHGAP23, ARHGAP24, ARHGAP26, ARHGAP29, ARHGAP31, ARHGAP42, ARHGAP6, ARHGDIB, ARHGEF12, ARHGEF17, ARHGEF3, ARHGEF7, ARID4B, ARID5A, ARID5B, ARL15, ARL4A, ARL6IP5, ARMC9, ARRB1, ARRDC2, ARSB, ASAP1, ASAP2, ASPH, ASRGL1, ASXL1, ATP10A, ATP11A, ATP11C, ATP13A3, ATP1A1, ATP1A2, ATP1B3, ATP2A2, ATP2B4, ATP5F1E, ATP5MC2, ATP5MG, ATP5MK, ATP8B1, ATXN1, AUTS2, AXL, B2M, B3GALNT1, B4GALT1, B4GALT5, BACE2, BACH2, BAG3, BAIAP2L1, BAZ1A, BBX, BCAM, BCAR1, BCAR3, BCAS3, BCL2L1, BCL2L14, BCL6, BCR, BGN, BHLHE40, BICC1, BIRC3, BMERB1, BMP5, BMP6, BMPER, BMPR2, BMX, BNC2, BNIP3L, BRD4, BSG, BST2, BTBD9, BTF3, BTG2, BTNL9, BZW2, C12orf57, C12orf75, C1QTNF1, C1R, C1S, C1orf21, C3, C7, C9, CA4, CAB39L, CACHD1, CACNA1C, CACNA1D, CACNA2D1, CACNB2, CACNB4, CADPS2, CALCRL, CALD1, CALM1, CALU, CAMK1D, CAMK2D, CAMK2N1, CAPZA2, CARD16, CARHSP1, CARMIL1, CASKIN2, CATSPERB, CAV1, CAV2, CAVIN1, CAVIN2, CAVIN3, CBLB, CCBE1, CCDC102B, CCDC39, CCDC80, CCDC85B, CCL14, CCL2, CCL21, CCL23, CCN1, CCN2, CCN5, CCND1, CCND3, CCNI, CCNY, CCSER1, CCSER2, CD109, CD14, CD151, CD248, CD302, CD34, CD36, CD44, CD46, CD47, CD55, CD59, CD63, CD74, CD9, CD93, CD99, CDC37, CDC42BPA, CDC42BPB, CDC42EP3, CDC42EP4, CDH11, CDH12, CDH13, CDH5, CDH6, CDK14, CDK17, CDK19, CEBPB, CEBPD, CELF2, CEMIP2, CEP112, CEP162, CERS6, CFD, CFH, CFLAR, CHCHD10, CHCHD2, CHCHD3, CHD1, CHN1, CHRDL1, CHRM3, CHST11, CHST15, CHSY1, CHURC1, CIRBP, CISD1, CKB, CLDN11, CLDN5, CLEC11A, CLEC14A, CLEC1A, CLIC4, CLIP1, CLIP4, CLMN, CLMP, CLU, CLVS1, CMIP, CMSS1, CMTM8, CNBP, CNKSR3, CNN1, CNN3, CNST, CNTN4, CNTNAP3B, COBLL1, COL14A1, COL15A1, COL16A1, COL18A1, COL1A1, COL1A2, COL3A1, COL4A1, COL4A2, COL5A1, COL5A2, COL5A3, COL6A1, COL6A2, COL6A3, COL6A6, COL8A1, COLEC12, COMMD6, COPG2, CORIN, COX4I2, COX5B, COX6A1, COX6B1, COX6C, COX7A1, COX7A2, COX7C, COX8A, COXFA4, COXFA4L2, CPAMD8, CPE, CPEB4, CPED1, CPM, CPNE8, CPXM2, CREB3L2, CREB5, CRIM1, CRIP1, CRIP2, CRISPLD2, CRPPA, CRYAB, CSF3, CSGALNACT1, CSMD1, CSPP1, CSRP1, CSRP2, CST3, CTHRC1, CTNNA1, CTNNAL1, CTNND1, CTSC, CTSF, CTSK, CTSL, CTTNBP2NL, CUX1, CX3CL1, CXCL12, CXCL14, CXCL2, CYB5A, CYB5R3, CYBRD1, CYP1B1, CYP3A5, CYP7B1, CYRIB, CYTH1, CYTH3, DAAM1, DAAM2, DACH1, DAGLB, DAPK1, DCLK1, DCN, DDAH2, DDR2, DDX21, DENND2A, DENND2B, DENND4A, DENND5A, DEPP1, DES, DGKG, DGKH, DGKI, DHRS3, DIAPH1, DIAPH2, DIPK2B, DKK2, DKK3, DLC1, DLG1, DLG2, DLGAP2, DLL4, DMD, DMPK, DNAJC1, DNM1, DNM3, DNMBP, DNMT1, DOCK4, DOCK5, DOCK6, DOCK8, DOCK9, DPT, DPYD, DPYSL2, DPYSL3, DST, DSTN, DTNA, DTWD2, DUSP1, DUSP23, DYSF, EBF1, EBF2, ECE1, ECHDC2, ECRG4, EDA, EDIL3, EDN1, EDNRA, EDNRB, EEF1A1, EEF1B2, EEF1G, EEF2, EEIG1, EEPD1, EFEMP1, EFHD1, EFNA5, EFNB1, EFNB2, EGFL6, EGFL7, EGFR, EGR1, EHD4, EID1, EIF1AX, EIF3E, EIF4G3, EIF5A, ELF1, ELF2, ELK3, ELL2, ELMO1, ELN, ELOVL5, EMCN, EMILIN1, EMILIN2, EML1, EMP1, EMP2, EMP3, ENAH, ENG, ENO1, ENOSF1, ENOX1, ENPP2, ENTPD1, ENTREP1, EPAS1, EPB41L2, EPB41L3, EPB41L4A, EPHA4, EPS15, EPS8, ERC1, ERCC1, ERG, ERRFI1, ESAM, ESD, ESR1, ESR2, ESYT2, ETS1, ETS2, ETV6, EVA1C, EVI5, EXOC4, EXOC6, EXOC6B, EXOSC7, EXPH5, EXT1, EYA2, EZR, F2RL3, F3, F8, FABP4, FABP5, FAF1, FAM107A, FAM13C, FAM162B, FAM171A1, FAM174B, FAM177A1, FAM241A, FAP, FAU, FAXDC2, FBLN1, FBLN2, FBLN5, FBN1, FBXL7, FBXO31, FCHSD2, FCN3, FERMT2, FGD4, FGD5, FGF14, FGF18, FGF7, FGFR1, FHL1, FHL5, FILIP1, FILIP1L, FKBP5, FLI1, FLNA, FLNB, FLRT2, FLT1, FLT4, FMNL2, FMO2, FN1, FNBP1L, FNDC3B, FNIP2, FOS, FOSB, FOSL1, FOXF1, FOXN2, FOXN3, FOXO1, FOXO3, FOXP1, FOXP2, FRMD3, FRMD4A, FRMD4B, FRMD6, FRY, FRYL, FRZB, FSCN1, FSTL1, FTL, FXYD1, FXYD5, FXYD6-FXYD2, FYN, FZD4, G0S2, GABARAP, GADD45B, GADD45G, GALNT15, GALNT17, GALNT18, GALNT2, GARRE1, GAS1, GAS7, GATA6, GBE1, GBP4, GCH1, GCNT2, GCOM1, GEM, GFOD1, GFPT2, GFUS, GGT5, GGTA1, GIMAP1-GIMAP5, GIMAP7, GIMAP8, GIPC2, GJA1, GJA4, GJA5, GJC1, GLI3, GLIS3, GLUL, GMDS, GMFG, GNA14, GNAI2, GNAQ, GNAS, GNB1, GNG11, GPC3, GPC6, GPIHBP1, GPM6A, GPM6B, GPNMB, GPRC5A, GPX1, GPX3, GPX4, GRAPL, GRB10, GREB1, GRID1, GRK5, GRPEL2, GSE1, GSN, GSTP1, GUCY1A1, GUCY1A2, GUCY1B1, GUK1, GXYLT2, GYPC, H2AJ, HAS1, HAS2, HCFC1R1, HDAC9, HDGFL3, HEBP1, HECW2, HEG1, HERPUD1, HES1, HES4, HEY1, HEYL, HIF1A, HIF3A, HIGD1B, HINT1, HIP1, HIPK2, HIPK3, HIVEP3, HLA-A, HLA-B, HLA-C, HLA-DPA1, HLA-DRA, HLA-DRB1, HLA-DRB5, HLA-E, HMBOX1, HMCN1, HMGB1, HNRNPC, HPCAL1, HPGD, HRH1, HSP90B1, HSPB1, HSPG2, HTRA3, HYAL2, HYCC1, ID1, ID2, ID3, ID4, IER2, IFI16, IFI27, IFITM2, IFITM3, IFNGR1, IGF1R, IGF2, IGFBP2, IGFBP3, IGFBP4, IGFBP5, IGFBP6, IGFBP7, IL16, IL18R1, IL1R1, IL32, IL33, IL33R, IL3RA, IL4R, IL6, IL6ST, IL7, IL7R, IMMP2L, INMT, INPP4B, INSR, IPO11, IQCJ-SCHIP1, IRAK2, IRAK3, ISG20, ISLR, ISYNA1, ITGA1, ITGA10, ITGA2, ITGA3, ITGA5, ITGA6, ITGA7, ITGA8, ITGA9, ITGAV, ITGBL1, ITM2A, ITM2B, ITM2C, ITPKC, ITPR1, ITPR2, ITPRIP, ITSN2, JAG1, JAK2, JAM2, JAM3, JMJD1C, JPH2, JUN, JUNB, JUND, KALRN, KANK1, KANK2, KANK3, KAT6A, KAZN, KCNAB1, KCNK3, KCNMB1, KCNMB4, KCNT2, KCTD12, KHDRBS2, KIAA0040, KIAA1217, KIAA1671, KIF13A, KIF13B, KIF26B, KLF2, KLF4, KLF6, KLF7, KLF9, KLHL2, KLHL23, KLHL4, KLHL5, KMT2E, KRT18, KTN1, L3MBTL4, LAMA2, LAMA4, LAMB1, LAMC1, LAMC3, LAP3, LAPTM4A, LAPTM4B, LAPTM5, LARGE1, LAYN, LBH, LDB2, LDB3, LDHA, LDHB, LDLR, LDLRAD3, LDLRAD4, LEPR, LGALS1, LGALS3, LGALS3BP, LGI4, LHFPL2, LHFPL6, LIFR, LIMA1, LIMCH1, LIMK2, LIMS1, LIMS2, LIMS3, LIN7A, LITAF, LMBR1, LMNA, LMO4, LMOD1, LOXL2, LPAR1, LPL, LPP, LRCH1, LRMDA, LRP1, LRP5, LRRC1, LRRC32, LRRC8C, LRRFIP1, LSAMP, LSP1, LTBP1, LTBP2, LTBP4, LUM, LUZP1, LY6E, LY96, LYN, LYST, LYVE1, LZTS1, MACF1, MAF, MAGI1, MAGI2, MAMDC2, MAML2, MAML3, MAN1A1, MAOA, MAP1B, MAP3K1, MAP3K20, MAP3K5, MAP3K8, MAP4, MAP4K3, MAP4K4, MAPK10, MARCHF3, MARCKS, MARCKSL1, MAST4, MBNL1, MBNL2, MBOAT2, MCAM, MCC, MCF2L, MCF2L2, MCTP1, MCUB, MDFIC, MECOM, MED13L, MEDAG, MEF2A, MEF2C, MEIS1, MEIS2, MET, MFAP4, MFAP5, MFGE8, MGAT4A, MGAT4C, MGAT5, MGP, MGST1, MGST2, MGST3, MICAL2, MICAL3, MICOS10, MICOS10-NBL1, MIDEAS, MIDN, MITF, MKLN1, MMP14, MMP19, MMP2, MMP23B, MMRN1, MMRN2, MOB3B, MORF4L2, MOXD1, MPP7, MPRIP, MPZL1, MPZL2, MRC1, MRC2, MRTFA, MRTFB, MSN, MSRA, MSRB3, MT-ATP6, MT-ATP8, MT-CO1, MT-CO2, MT-CYB, MT-ND1, MT-ND3, MT-ND4L, MT-ND5, MT-ND6, MT1A, MT1E, MT1G, MT1M, MT1X, MT2A, MTHFD1L, MTHFD2, MTUS1, MXRA8, MYC, MYH10, MYH11, MYH9, MYL12A, MYL12B, MYL6, MYL9, MYLK, MYO10, MYO1B, MYO1D, MYO1E, MYO5A, MYO5C, MYO6, MYOCD, MYOF, MYRIP, NAALADL2, NACA, NAIP, NALF1, NAMPT, NAP1L1, NASP, NAV1, NAV2, NAV3, NBEAL1, NBPF14, NBPF19, NBPF26, NCALD, NCAM2, NCK2, NCKAP5, NCOA3, NCOA7, NDRG1, NDRG4, NDUFA12, NDUFB11, NDUFB7, NDUFS5, NEBL, NECTIN2, NEDD4, NEDD4L, NEDD9, NEGR1, NENF, NES, NET1, NEXN, NFAT5, NFATC2, NFE2L2, NFIA, NFIB, NFIC, NFIX, NFKBIA, NFKBIZ, NHERF2, NHS, NHSL1, NIBAN1, NICOL1, NID1, NKD1, NKD2, NKTR, NLGN1, NLK, NMD3, NME1-NME2, NNMT, NOL4L, NOMO1, NOMO2, NOMO3, NOP53, NOS1, NOSTRIN, NOTCH2, NOTCH3, NOTCH4, NOVA1, NOX4, NPAS2, NPAS3, NPC2, NPM1, NPNT, NR2F1, NR2F2, NR4A1, NR5A2, NR6A1, NRCAM, NRG3, NRP1, NRP2, NRXN3, NTM, NTN1, NTRK2, NTRK3, NTS, NUAK1, NUCKS1, NUDT4, NUMB, NUP98, NUPR1, NXN, OAF, OAZ1, OGN, OLFML3, OMD, OPHN1, OSBP2, OSBPL8, OSBPL9, OSMR, OST4, OTUD4, P3H2, PABPC1, PACS1, PAG1, PAK4, PALD1, PALLD, PALM, PALM2AKAP2, PALMD, PAPPA, PAPSS2, PARD3, PARD3B, PARD6G, PARM1, PARP14, PARVB, PBX1, PCCA, PCDH1, PCDH12, PCDH17, PCDH7, PCDHGA1, PCED1B, PCOLCE, PCOLCE2, PCSK5, PCSK6, PDE10A, PDE1A, PDE1C, PDE3A, PDE3B, PDE4D, PDE4DIP, PDE7B, PDGFA, PDGFC, PDGFD, PDGFRB, PDGFRL, PDK4, PDLIM1, PDLIM3, PDLIM5, PDLIM7, PDPN, PDXDC1, PDZD2, PDZRN3, PDZRN4, PEAK1, PEBP1, PECAM1, PELI1, PFDN5, PFN1, PGCKA1, PGM5, PHACTR1, PHACTR2, PHACTR4, PHF20, PHLDA1, PHLDB2, PHLPP1, PI16, PICALM, PID1, PIEZO2, PIK3C2A, PIK3C2B, PIK3R1, PIK3R3, PIP4K2A, PIP5K1B, PITPNB, PITPNC1, PITPNM2, PKD2, PKHD1L1, PKIG, PKN1, PKP4, PLA1A, PLA2G2A, PLA2G4C, PLAC9, PLAT, PLCB1, PLCB4, PLCE1, PLCG2, PLCXD3, PLD1, PLEKHA5, PLEKHA6, PLEKHA7, PLEKHG1, PLEKHH2, PLIN2, PLN, PLPP1, PLPP3, PLS3, PLSCR1, PLSCR4, PLTP, PLVAP, PLXDC2, PLXNA2, PMP22, PNP, PNRC1, PODN, PODXL, POLR2L, POMP, PON2, POSTN, PPA1, PPARG, PPDPF, PPFIBP1, PPIA, PPM1D, PPM1L, PPP1CB, PPP1R12A, PPP1R12B, PPP1R13B, PPP1R14A, PPP1R16B, PPP1R2, PPP3CA, PRCP, PRDM6, PRDX6, PRELP, PREX1, PREX2, PRICKLE2, PRKAG2, PRKAR2B, PRKCA, PRKCE, PRKCH, PRKD1, PRKG1, PRKX, PRMT1, PROCR, PROX1, PRR16, PRR5, PRRX1, PRSS23, PRX, PRXL2A, PSAP, PSD3, PSMB9, PSME1, PTEN, PTGDS, PTGIS, PTK2, PTMA, PTMS, PTN, PTP4A3, PTPN1, PTPN12, PTPN14, PTPN3, PTPRB, PTPRD, PTPRE, PTPRG, PTPRJ, PTPRK, PTPRM, PTPRR, PTPRS, PTTG1IP, PTX3, PXDN, QKI, QSOX1, RAB11A, RAB27A, RAB34, RAB8B, RAC1, RACK1, RAI14, RALA, RALGAPA2, RAMP1, RAMP2, RAMP3, RAP1B, RAPGEF1, RAPGEF2, RAPGEF4, RAPGEF5, RARRES1, RARRES2, RASA3, RASA4B, RASAL2, RASGRF2, RASGRP3, RASIP1, RBFOX2, RBMS1, RBMS2, RBMS3, RBPJ, RBPMS, RCAN2, RDX, RELL1, RELN, RERE, RERG, RERGL, REXO2, RFTN1, RFX2, RFX3, RGCC, RGN, RGS16, RGS5, RGS6, RHOB, RHOBTB3, RHOJ, RIN2, RNASE1, RNASE4, RND3, RNF122, RNF144B, RNF152, RNF19A, RNF24, RNF4, ROBO1, ROBO2, ROBO4, ROCK1, ROCK2, ROR1, ROR2, RORA, RPGR, RPL10, RPL10A, RPL11, RPL12, RPL13, RPL13A, RPL14, RPL15, RPL17-C18orf32, RPL18, RPL18A, RPL19, RPL21, RPL22, RPL23, RPL23A, RPL24, RPL27, RPL27A, RPL28, RPL29, RPL3, RPL30, RPL31, RPL32, RPL34, RPL35, RPL35A, RPL36, RPL36A, RPL36AL, RPL37, RPL37A, RPL38, RPL39, RPL4, RPL41, RPL5, RPL6, RPL7, RPL7A, RPL8, RPL9, RPLP0, RPLP1, RPLP2, RPN1, RPS10-NUDT3, RPS11, RPS12, RPS13, RPS14, RPS15, RPS15A, RPS16, RPS17, RPS18, RPS19, RPS2, RPS20, RPS21, RPS23, RPS24, RPS25, RPS27, RPS27A, RPS27L, RPS28, RPS29, RPS3, RPS3A, RPS4X, RPS5, RPS6, RPS6KA2, RPS6KA3, RPS6KA5, RPS7, RPS8, RPS9, RPSA, RRAD, RSPO3, RTN1, RTN4, RUNX1, RYR2, S100A10, S100A11, S100A13, S100A4, S100A6, S1PR1, SAMD12, SAMD4A, SAMD5, SAMHD1, SASH1, SAT1, SBDS, SBF2, SCAPER, SCARA5, SCN3B, SCN7A, SCO2, SDC2, SDCBP, SDK1, SEC14L1, SELE, SELENOM, SELENOW, SELP, SEMA3A, SEMA3C, SEMA3D, SEMA3G, SEMA5A, SEMA6A, SEPTIN11, SEPTIN4, SEPTIN7, SERBP1, SERF1A, SERINC5, SERPINB1, SERPINB6, SERPINE1, SERPINE2, SERPINF1, SERPING1, SESTD1, SETBP1, SFMBT2, SFRP1, SFRP2, SFRP4, SGCD, SGCE, SGIP1, SGK1, SH2D3C, SH3BGRL, SH3D19, SH3PXD2A, SH3PXD2B, SH3RF3, SH3TC2, SHANK3, SHROOM2, SHROOM4, SIK2, SIK3, SIPA1L2, SKP1, SLC12A2, SLC16A7, SLC19A2, SLC22A23, SLC25A4, SLC25A6, SLC26A2, SLC2A3, SLC38A1, SLC38A2, SLC39A11, SLC39A14, SLC44A2, SLC4A7, SLC6A1, SLC6A4, SLC7A1, SLC7A2, SLC8A1, SLC9A9, SLCO2A1, SLCO2B1, SLCO3A1, SLCO4A1, SLIT2, SLIT3, SLMAP, SLPI, SMAD1, SMAD3, SMAD6, SMG6, SMIM12, SMIM14, SMIM3, SMTN, SMURF1, SMURF2, SNCA, SNCAIP, SNCG, SNED1, SNTB2, SNTG2, SNX9, SOAT1, SOCS2, SOCS3, SOD1, SOD2, SOD3, SORBS1, SORBS2, SORT1, SOS1, SOSTDC1, SOX17, SOX5, SOX6, SP100, SPAG9, SPARC, SPARCL1, SPATS2L, SPECC1, SPEG, SPOCK1, SPOCK2, SPON1, SPON2, SPRED2, SPRY1, SPSB1, SPTBN1, SPTLC2, SRGAP1, SRGAP2, SRGAP3, SRGN, SRPX, SRPX2, SRSF4, SSBP2, SSH1, SSH2, SSR3, SSR4, ST3GAL1, ST6GAL1, ST6GALNAC3, ST8SIA6, STAMBPL1, STARD13, STAT3, STEAP1B, STEAP2, STEAP4, STK17B, STK32B, STK39, STK4, STMN1, STOM, STON2, STOX2, STX12, STX3, STXBP6, SULF1, SULF2, SULT1E1, SUSD6, SV2B, SVEP1, SVIL, SWAP70, SYN3, SYNE1, SYNE2, SYNGR2, SYNJ2, SYNPO2, TACC1, TACR1, TAF15, TAGLN, TAMALIN, TANC1, TANC2, TASP1, TBC1D1, TBC1D9, TBX1, TBX2, TBX3, TBX5, TC2N, TCEAL4, TCF12, TCF4, TCF7L1, TCF7L2, TCIM, TEAD1, TEK, TENM3, TENT5A, TFF3, TFPI, TGFB1I1, TGFB2, TGFBR2, TGFBR3, TGM2, THBD, THBS1, THBS2, THRAP3, THSD4, THSD7A, THY1, TIAM1, TIE1, TIMP1, TIMP2, TIMP3, TINAGL1, TJP1, TJP2, TLL1, TLN1, TM4SF1, TM4SF18, TMCC3, TMED4, TMEM100, TMEM131L, TMEM132C, TMEM135, TMEM165, TMEM176B, TMEM178B, TMEM204, TMEM258, TMSB10, TMSB4X, TMT1A, TMTC1, TMTC3, TNC, TNFAIP3, TNFAIP6, TNFRSF10B, TNFRSF10D, TNFRSF11A, TNFRSF12A, TNFRSF4, TNFSF10, TNIK, TNNT2, TNS1, TNS3, TNXB, TOB1, TOMM7, TOX2, TPD52L1, TPK1, TPM1, TPM2, TPM3, TPPP3, TPST1, TPST2, TPT1, TRAK1, TRIO, TRMT9B, TRPC4, TRPC6, TRPM7, TRPS1, TSC22D1, TSC22D3, TSHZ2, TSPAN12, TSPAN13, TSPAN14, TSPAN15, TSPAN5, TSPAN7, TSPAN9, TTC28, TTLL7, TUBA1A, TUBB6, TUSC3, TWIST2, TXN, TXNIP, TXNRD1, UAP1, UBA2, UBA52, UBE2E2, UBE2H, UCK2, UGCG, UGDH, UGP2, UHRF2, UNC13B, UNC5C, UPP1, UQCRB, USP13, USP34, USP36, USP53, UST, UTRN, UVRAG, VAMP5, VASN, VAV3, VCAM1, VCAN, VCL, VGLL3, VIM, VIPR1, VMP1, VPS13A, VPS13B, VPS13D, VPS35L, VWF, WARS1, WASF2, WASHC2A, WDFY1, WFDC1, WNK1, WNT2B, WSB1, WWTR1, XBP1, XKR6, XYLT1, YAP1, YBX1, YBX3, YES1, YPEL2, YWHAH, ZBTB16, ZBTB20, ZBTB38, ZDHHC14, ZEB1, ZEB2, ZFAND3, ZFAND5, ZFHX3, ZFP36, ZFP36L1, ZFP36L2, ZFPM2, ZNF106, ZNF331, ZNF385B, ZNF385D, ZNF521, ZNRF1, ZSWIM6
Column: aba1983_Data_S3.txt--gene
Caption: aba1983_Data_S3.txt

Genes (2129): A2M, AAK1, AASS, ABCA13, ABCC1, ABCC3, ABCC8, ABHD17B, ABHD5, ABI1, ABI2, ABI3, ABI3BP, ABL1, ABL2, ABLIM1, ABR, ABTB2, ACAP1, ACAP2, ACER3, ACKR3, ACOXL, ACP5, ACSL1, ACTB, ACTG1, ACTN1, ADAM10, ADAM12, ADAM9, ADAMTS12, ADAMTS6, ADAMTS8, ADAMTS9, ADCY4, ADCY9, ADD1, ADD3, ADGRD1, ADGRE2, ADGRE5, ADGRF5, ADK, ADNP, ADRB1, AFAP1, AFF1, AFF2, AFF3, AGAP1, AGER, AGO2, AGPAT2, AGR2, AGR3, AGRN, AGTPBP1, AHCYL2, AHNAK, AHR, AIF1, AKAP12, AKAP13, AKAP8, AKAP9, AKT3, ALCAM, ALDH1A2, ALDH1A3, ALDOA, ALOX5AP, AMBRA1, AMZ1, ANAPC11, ANAPC16, ANGPT2, ANK3, ANKHD1, ANKRD1, ANKRD10, ANKRD11, ANKRD17, ANKRD28, ANKRD29, ANKUB1, ANO1, ANO2, ANO6, ANXA1, ANXA2, ANXA5, ANXA6, ANXA8L1, AOC3, AOPEP, AP2A2, AP2M1, AP2S1, AP3S1, APBB2, APOC1, APOD, APOE, APOLD1, APP, AQP5, AREG, ARF4, ARF6, ARFGAP3, ARG2, ARGLU1, ARHGAP10, ARHGAP15, ARHGAP18, ARHGAP21, ARHGAP23, ARHGAP26, ARHGAP29, ARHGAP42, ARHGAP5, ARHGDIB, ARHGEF3, ARID1B, ARID2, ARID4B, ARID5B, ARIH1, ARL1, ARL15, ARL17A, ARL17B, ARL4A, ARL6IP5, ARMC9, ARMH1, ARMH4, ARPC2, ARPC5, ARRB1, ASAH1, ASAP1, ASCC3, ASH1L, ASPN, ASXL1, ATF6, ATF7IP2, ATG10, ATG3, ATG5, ATOX1, ATP10A, ATP11A, ATP13A3, ATP13A4, ATP1A1, ATP1B1, ATP1B3, ATP2A2, ATP2B1, ATP2B4, ATP5F1C, ATP5F1D, ATP5F1E, ATP5IF1, ATP5MC1, ATP5MC2, ATP5MC3, ATP5MG, ATP5MJ, ATP5MK, ATP5PF, ATP6V0B, ATP6V0E1, ATP6V1F, ATP6V1G1, ATP8B1, ATP8B4, ATXN1, ATXN7, AUTS2, AVPI1, AVPR1A, AXL, B2M, B4GALT1, B4GALT5, BABAM2, BACE2, BAIAP2, BASP1, BATF, BAZ1A, BAZ2B, BBLN, BBX, BCAM, BCAP29, BCAP31, BCAS4, BCAT1, BCL6, BCLAF1, BEX3, BGN, BHLHE40, BICC1, BICDL1, BID, BIRC2, BIRC3, BIRC6, BLOC1S2, BLVRB, BMP6, BMPER, BMPR2, BNC2, BOLA2B, BORCS5, BPIFB1, BRAF, BRD2, BRD4, BRI3, BRK1, BSG, BTBD9, BTF3, C11orf58, C12orf75, C19orf53, C1QA, C1QB, C1QC, C1QTNF1, C1orf162, C4B, C5AR1, C8orf34, C9, CA4, CADM1, CADPS, CALD1, CALM1, CALM3, CALU, CAMK1D, CAMK2D, CAMKMT, CAPG, CAPSL, CAPZB, CARD11, CARD16, CAV1, CAVIN1, CAVIN2, CAVIN3, CBL, CBLB, CBX6, CCBE1, CCDC102B, CCDC200, CCDC30, CCDC50, CCDC6, CCDC80, CCDC85B, CCL14, CCL18, CCL2, CCL21, CCL5, CCN1, CCND1, CCND2, CCND3, CCNH, CCNL1, CCSER1, CCT7, CD163L1, CD164, CD164L2, CD248, CD34, CD36, CD37, CD38, CD3D, CD44, CD47, CD52, CD55, CD63, CD69, CD7, CD74, CD81, CD9, CD99, CDC123, CDC14A, CDC14B, CDC27, CDC37, CDC40, CDC42BPA, CDC42EP4, CDC42SE2, CDH13, CDK14, CDK17, CDKAL1, CDKN1A, CDV3, CEACAM6, CEBPB, CEBPD, CELF2, CELSR1, CEMIP2, CENPP, CEP112, CEP128, CEP162, CETN2, CFAP144, CFAP251, CFAP276, CFAP43, CFAP54, CFL1, CHCHD10, CHCHD2, CHD1, CHKA, CHL1, CHN1, CHN2, CHRDL1, CHRM3, CHST11, CHSY1, CHSY3, CIAO2A, CIB1, CIMAP3, CIMIP1, CIRBP, CISD1, CITED2, CLASP1, CLASP2, CLDN4, CLEC11A, CLEC2B, CLEC2D, CLIP1, CLMN, CLMP, CLTA, CLTC, CLU, CLVS1, CMC1, CMIP, CMPK1, CMSS1, CMTM8, CNBP, CNKSR3, CNN3, CNNM2, CNOT2, CNOT6L, CNST, COBLL1, COL12A1, COL14A1, COL15A1, COL16A1, COL1A1, COL1A2, COL21A1, COL3A1, COL4A1, COL4A2, COL4A4, COL4A5, COL5A1, COL5A2, COL6A1, COL6A2, COL6A3, COL6A6, COL8A1, COLEC11, COMMD10, COMMD6, COMP, COPA, COPB1, COPE, CORO1B, CORO1C, COTL1, COX4I1, COX5B, COX6B1, COX6C, COX7A2, COX7B, COX7C, COX8A, COXFA4, CPA3, CPEB4, CPM, CPQ, CRABP2, CRADD, CREB5, CREBBP, CREBL2, CRIM1, CRIP1, CRIP2, CRISPLD2, CRLF2, CROCC2, CRTC3, CRY1, CRYBG1, CSF1, CSF2RA, CSF2RB, CSGALNACT1, CSMD1, CSNK1A1, CSRNP1, CST3, CST7, CSTB, CTHRC1, CTNNA1, CTNNB1, CTSB, CTSC, CTSE, CTSH, CTSL, CTSZ, CUL1, CUTA, CXCL2, CXCR3, CXCR4, CYBA, CYP27A1, CYP2B6, CYRIA, CYRIB, CYSTM1, CYTIP, DAAM1, DACH1, DAGLB, DAPK1, DBI, DCAF1, DCAF13, DCAF6, DCLK1, DDAH1, DDAH2, DDB2, DDR2, DDX17, DDX21, DDX3X, DDX5, DEK, DENND1B, DENND2B, DENND3, DENND4A, DENND4C, DENND5A, DEPP1, DGKH, DGKI, DHFR, DHRSX, DHX30, DIAPH1, DIAPH2, DIDO1, DIPK2B, DLC1, DLG1, DLGAP1, DLGAP2, DMD, DMKN, DNAAF9, DNAH12, DNAH6, DNAI2, DNAI4, DNAJA1, DNAJB1, DNAJB6, DNAJC1, DNAJC19, DNM1, DNMBP, DOCK1, DOCK10, DOCK4, DOCK5, DOCK8, DOCK9, DOP1B, DPY19L2, DPY30, DPYD, DPYSL3, DRAM1, DRAP1, DST, DSTN, DTHD1, DTNB, DUOX1, DUSP1, DUSP10, DYNC2H1, DYNLL1, DYNLRB1, DYNLT1, DYRK1A, DZIP3, EBF1, ECD, ECHDC2, EDF1, EEF1A1, EEF1B2, EEF1G, EEF2, EFEMP1, EFHC1, EFNA5, EGFL6, EGFR, EGLN1, EGR1, EHBP1, EHF, EID1, EIF1, EIF2AK3, EIF2S3, EIF3A, EIF3E, EIF3H, EIF3K, EIF3L, EIF4A2, EIF4E, EIF4G3, ELF1, ELF2, ELK4, ELL2, ELMO1, ELOB, ELOC, EMCN, EMILIN2, EML4, EMP1, EMP2, EMP3, ENAH, ENO1, ENTPD1, EPAS1, EPB41L3, EPB42, EPC1, EPCAM, EPHA3, EPHA4, EPHX1, EPS15, EPS8, ERBB4, ERBIN, ERC1, EREG, ERG, ERH, ERO1A, ERP44, ERRFI1, ESCO1, ESD, ESRRG, ESYT2, ETF1, ETS1, ETS2, ETV6, EVA1C, EXOC4, EXOC6, EXOC6B, EZR, F11R, FAAH2, FABP3, FABP4, FABP5, FABP6, FAF1, FAM107A, FAM120A, FAM168A, FAM171A1, FAM177A1, FAM229B, FARP2, FAU, FBLIM1, FBLN1, FBLN5, FBN1, FBP1, FBXL7, FBXO11, FBXO32, FBXO34, FBXW7, FCER1G, FCHO2, FCHSD2, FCN1, FDFT1, FERMT2, FGD4, FGD5, FGF7, FGL2, FHIP1A, FHIT, FHL2, FHOD3, FILIP1, FKBP1C, FKBP5, FLI1, FLNB, FLT1, FLT3, FMN1, FMO2, FN1, FNBP1, FNBP1L, FNDC3B, FNIP2, FOS, FOSB, FOSL2, FOXK1, FOXK2, FOXN3, FOXO1, FOXO3, FOXP1, FOXP2, FRAS1, FRMD3, FRMD4B, FRMD5, FRY, FSCN1, FSTL1, FTL, FTO, FUS, FXYD3, FXYD5, FYB1, FYN, GAB2, GABARAP, GABARAPL2, GADD45B, GALNT15, GALNT17, GALNT2, GANAB, GAS7, GATA6, GATAD2A, GBE1, GBF1, GCC2, GCH1, GDF15, GEM, GFPT2, GLRX, GLUD1, GLUL, GMDS, GMFG, GNA14, GNAS, GNB1, GNB4, GNB5, GNG11, GNG5, GOLGA8A, GOLGA8B, GOLM2, GOLPH3, GPAT3, GPBP1L1, GPC3, GPC5, GPCPD1, GPM6B, GPNMB, GPR65, GPRC5A, GPRIN3, GPX1, GPX3, GPX4, GRAMD2B, GRAP2, GRB2, GRK3, GSE1, GSK3B, GSN, GSTO1, GSTP1, GTF2IRD1, GUCY1A1, GUK1, GXYLT2, GZMA, GZMB, H2AC18, H2AC19, H2AC6, H2AZ1, H2BC5, H3-3B, HADHB, HAS1, HAVCR2, HBEGF, HCFC1R1, HDAC8, HEATR1, HECW2, HEG1, HELB, HERC1, HERC2, HERC4, HERPUD1, HES1, HIF1A, HINT1, HIPK2, HIPK3, HIVEP2, HIVEP3, HLA-A, HLA-B, HLA-C, HLA-DPA1, HLA-DPB1, HLA-DQA1, HLA-DQB1, HLA-DRA, HLA-DRB1, HLA-DRB5, HLA-E, HLA-F, HMCN1, HMGN1, HMGN3, HMOX1, HNRNPA2B1, HNRNPC, HNRNPF, HNRNPH1, HNRNPU, HOOK2, HOOK3, HOPX, HP, HPGD, HPGDS, HS3ST4, HSBP1, HSD17B10, HSD17B4, HSP90AA1, HSP90AB1, HSP90B1, HSPA1A, HSPA1B, HSPA5, HSPA8, HSPB1, HSPD1, HSPE1, HSPG2, HSPH1, HYAL2, ICA1, ID1, ID2, IDH3A, IDS, IER2, IFI16, IFI27, IFI27L2, IFITM2, IFITM3, IFRD1, IFT57, IGF1, IGF1R, IGF2BP2, IGFBP2, IGFBP4, IGFBP5, IGFBP7, IKZF1, IL12RB2, IL13RA1, IL16, IL1R1, IL1R2, IL32, IL3RA, IL6, IL6ST, IL7R, IMMP2L, INMT, INO80, INPP4B, INSIG1, INSR, INVS, IP6K1, IPO5, IQCJ-SCHIP1, IQGAP1, IQGAP2, IRAG1, IRAK2, IRF1, IRF8, ISLR, ITCH, ITGA1, ITGA2, ITGA3, ITGAX, ITGB1, ITM2B, ITSN2, JAG1, JAK1, JARID2, JMJD1C, JMY, JPH2, JPT1, JUN, JUNB, JUND, KALRN, KANK3, KANSL1, KAT6A, KAZN, KCNE1, KCNJ15, KCNK3, KCNMA1, KCNMB4, KCNT2, KCTD20, KDM6B, KIAA1217, KIAA1328, KIAA1671, KIF13A, KIF26B, KLF10, KLF12, KLF2, KLF4, KLF6, KLF7, KLF9, KLHL4, KLRB1, KLRC4-KLRK1, KLRD1, KMT2E, KPNA4, KRT15, KRT19, KRT5, KRT6A, KRT7, KRT86, KRTCAP2, KSR1, LAMA2, LAMA3, LAMA4, LAMB2, LAMC1, LAMC3, LAMP1, LAMTOR4, LAMTOR5, LAP3, LAPTM4A, LAPTM5, LARGE1, LCN2, LCP1, LCP2, LDB2, LDB3, LDLR, LDLRAD3, LEPROTL1, LGALS1, LGALS3, LGALS3BP, LGMN, LIMA1, LIMCH1, LIMK2, LIMS1, LIPA, LITAF, LMAN2, LMBR1, LMCD1, LMNA, LMNB1, LMO3, LMO7, LNX2, LPIN1, LPIN2, LPL, LPP, LRBA, LRCH3, LRMDA, LRRC37A3, LRRFIP1, LSAMP, LSM2, LSM3, LSM4, LSP1, LST1, LTA4H, LTB, LTBP1, LTBP4, LTC4S, LUC7L2, LUC7L3, LUM, LXN, LY6E, LYN, LYST, LYVE1, LYZ, MACF1, MACROD2, MACROH2A1, MADD, MAFF, MAGI3, MALT1, MAML2, MAML3, MAN1A1, MAN2A1, MANBA, MAP1B, MAP2, MAP2K1, MAP3K13, MAP3K19, MAP3K2, MAP3K20, MAP3K5, MAP3K8, MAP7D3, MAPK10, MAPKAP1, MAPKAPK2, MAPRE2, MARCHF3, MARCHF6, MARCKS, MARCO, MARK3, MAST4, MB21D2, MBD5, MBIP, MBNL1, MCC, MCEMP1, MCF2L2, MCMBP, MCOLN2, MCTP2, MCU, MDFIC, MDK, MDM2, MDM4, MDN1, MECOM, MECP2, MED13, MED13L, MEF2A, MEGF9, MEIS1, MET, MFAP4, MFHAS1, MGAT5, MGP, MGST1, MGST2, MGST3, MICAL3, MICOS10, MID1, MIDN, MIGA1, MITF, MLLT10, MMP2, MMP7, MMRN1, MNDA, MON2, MORC3, MORF4L2, MORN2, MORN5, MOXD1, MPDZ, MPP7, MPRIP, MPZL1, MRC2, MROH1, MRPL33, MRPL43, MRPL51, MRPS6, MRTFA, MRTFB, MS4A15, MS4A4A, MS4A6A, MSI2, MSN, MT-ATP6, MT-ATP8, MT-CO1, MT-CO2, MT-CYB, MT-ND1, MT-ND2, MT-ND4L, MT-ND5, MT-ND6, MT1A, MT1E, MT1M, MT1X, MT2A, MTDH, MTHFR, MTUS1, MX1, MYADM, MYC, MYH10, MYH14, MYH9, MYL12A, MYL12B, MYL6, MYO16, MYO1D, MYO6, MYO9B, MYRF, MYRIP, N4BP1, N4BP2L2, NAA15, NAA25, NAA38, NAALADL2, NABP1, NACA, NAIP, NALF1, NAMPT, NAPSA, NAV1, NAV2, NAV3, NBDY, NBPF14, NBPF19, NCEH1, NCKAP1, NCKAP5, NCOA1, NCOA2, NCOA3, NCOA4, NCOA7, NCOR2, NDFIP2, NDNF, NDRG1, NDUFA12, NDUFA13, NDUFB11, NDUFB2, NDUFB4, NDUFC2-KCTD14, NDUFS5, NDUFS6, NDUFS8, NEBL, NECAB1, NECTIN2, NEDD4L, NEDD8-MDP1, NEDD9, NEURL1B, NF1, NFASC, NFAT5, NFATC2, NFE2L2, NFIA, NFIB, NFIC, NFKB1, NFKBIA, NFKBIZ, NHERF2, NHS, NIBAN1, NICOL1, NID1, NIN, NIPAL2, NIPBL, NKTR, NLGN1, NLRP3, NME1-NME2, NNMT, NOP10, NOP58, NOPCHAP1, NOTCH2, NOTCH4, NOVA1, NPAS2, NPAS3, NPC2, NPEPPS, NPIPB12, NPIPB3, NPIPB4, NPIPB5, NPNT, NR2F2, NR3C2, NR4A2, NRCAM, NRP1, NRP2, NRXN3, NSF, NSMCE1, NTM, NTN1, NTN4, NTS, NUAK1, NUDT3, NUMB, NUP153, NUP160, NUP98, NUTF2, OAZ1, OAZ2, ODF2L, OGA, OGN, OGT, OMD, OPA3, OSBPL10, OSMR, OTUD5, OXR1, P2RY8, P4HA1, PA2G4, PABPC1, PABPC4, PACRG, PACS1, PACSIN2, PAG1, PALD1, PALLD, PALMD, PAM, PAPSS2, PARD3, PARD6B, PARG, PATL1, PAXX, PBX1, PBX3, PCBD2, PCCA, PCDH7, PCDH9, PCF11, PCGF5, PCMT1, PCNX1, PCOLCE, PCSK5, PCSK6, PDCD4, PDE10A, PDE1A, PDE1C, PDE4A, PDE4B, PDE4C, PDE4D, PDE7B, PDE8A, PDIA3, PDIA4, PDK4, PDLIM1, PDLIM3, PDLIM5, PDLIM7, PDPN, PDXDC1, PDZD8, PDZRN3, PEAK1, PEDS1-UBE2V1, PELI1, PELI2, PER2, PERP, PET100, PFDN2, PFDN5, PFKFB3, PFN1, PGC, PGK1, PGM5, PGS1, PHACTR1, PHF14, PHIP, PHLDA1, PHPT1, PHTF1, PI16, PIAS1, PICALM, PID1, PIERCE1, PIGL, PIGR, PIK3R3, PIK3R5, PIM3, PITPNB, PITPNC1, PJA2, PKD2, PKHD1L1, PKIB, PKM, PKN2, PKNOX2, PKP2, PLA1A, PLA2G2A, PLAC9, PLAT, PLAUR, PLCB1, PLCB4, PLCE1, PLCG2, PLEKHA2, PLEKHA5, PLEKHA6, PLEKHA7, PLEKHB2, PLEKHG1, PLEKHG6, PLIN2, PLPP1, PLPP3, PLSCR4, PLXDC2, PLXNA2, PLXNC1, PMAIP1, PMF1-BGLAP, PMP22, PNISR, PNKD, PNRC1, POLD4, POLR2J, POLR2J3, POLR2L, POMP, PON2, POSTN, PPA1, PPARD, PPARG, PPARGC1A, PPBP, PPDPF, PPFIA2, PPFIBP1, PPIA, PPIC, PPM1D, PPM1L, PPP1CB, PPP1R12B, PPP1R13L, PPP1R14A, PPP1R16B, PPP1R2, PPP1R42, PPP2CB, PPP2R5C, PPP3CA, PPP3CC, PPP6R3, PRDM1, PRDM2, PREX1, PRH1, PRICKLE1, PRICKLE2, PRKAR2A, PRKCE, PRKG1, PRKN, PRKX, PRODH, PRR5-ARHGAP8, PRRC2B, PRRX1, PSAP, PSD3, PSENEN, PSMA7, PSMB6, PSMD12, PSMD8, PSPC1, PSTPIP2, PTBP3, PTCD1, PTCHD4, PTEN, PTGDS, PTGES3, PTGIS, PTGS2, PTK2, PTK2B, PTMA, PTMS, PTPN1, PTPN12, PTPN13, PTPN14, PTPN2, PTPRD, PTPRE, PTPRG, PTPRJ, PTPRK, PTPRM, PTPRS, PTPRT, PTPRZ1, PTRH1, PYCARD, QKI, QRICH1, QSOX1, R3HDM2, RAB11FIP1, RAB13, RAB1A, RAB27A, RAB29, RAB3GAP1, RAB6A, RAB7A, RABGAP1, RABGAP1L, RAC1, RAC2, RACK1, RAD21, RAD51B, RADIL, RAI14, RALA, RALGAPA1, RALGAPA2, RALY, RAMP1, RAN, RANBP2, RANBP9, RAP1B, RAP1GAP, RAP2B, RAPGEF1, RAPGEF2, RAPGEF4, RAPGEF5, RAPGEF6, RAPH1, RARRES1, RARRES2, RASA1, RASA3, RASA4, RASEF, RASGEF1B, RASSF6, RBBP6, RBFOX2, RBM3, RBM39, RBM4, RBM47, RBM6, RBMS1, RBPJ, RBPMS, RBX1, RC3H1, RCAN2, RCOR1, RDH10, RDX, REL, RELB, RERE, RERG, RETN, REV3L, RFX2, RFX3, RFX7, RGCC, RGPD5, RGPD8, RGS1, RGS16, RGS19, RGS2, RGS22, RGS7, RHOA, RHOB, RHOC, RHOH, RIC1, RILPL2, RIMKLB, RIN2, RIPOR2, RIPOR3, RMC1, RNASE1, RNASEK, RNF11, RNF111, RNF125, RNF144B, RNF145, RNF149, RNF216, RNF5, RNH1, ROMO1, ROR1, ROR2, RORA, RP1, RPL10, RPL10A, RPL11, RPL12, RPL13, RPL13A, RPL14, RPL15, RPL18, RPL18A, RPL19, RPL21, RPL22, RPL23, RPL23A, RPL24, RPL27, RPL27A, RPL28, RPL29, RPL3, RPL31, RPL32, RPL34, RPL35, RPL35A, RPL36, RPL36A, RPL38, RPL39, RPL4, RPL41, RPL5, RPL7, RPL7A, RPL8, RPL9, RPLP0, RPLP1, RPLP2, RPN1, RPS10-NUDT3, RPS11, RPS12, RPS13, RPS14, RPS15, RPS15A, RPS16, RPS17, RPS18, RPS19, RPS2, RPS20, RPS21, RPS23, RPS24, RPS25, RPS27, RPS27A, RPS27L, RPS28, RPS29, RPS3, RPS3A, RPS4X, RPS4Y1, RPS5, RPS6, RPS6KA3, RPS7, RPS8, RPS9, RPSA, RRAD, RRP12, RSF1, RSPH1, RSRC2, RSRP1, RSU1, RTN4, RUNX1, RUNX1T1, RUNX2, RUNX3, RYBP, RYR3, S100A10, S100A11, S100A12, S100A14, S100A2, S100A4, S100A6, S100A9, S100B, SAA1, SAA2-SAA4, SAMD12, SAMD4A, SAMD8, SAMSN1, SAT1, SBF2, SCAF11, SCGB1A1, SCGB3A1, SCGB3A2, SCMH1, SCN7A, SCO2, SCP2, SCPEP1, SDC1, SDC2, SDCBP, SDK1, SEC14L1, SEC22B, SEC24A, SEC24D, SEC31A, SEC61B, SEC61G, SEL1L3, SELENOT, SELENOW, SEMA3A, SEMA3C, SEMA3G, SEMA4A, SEMA4D, SEMA5A, SENP6, SEPTIN9, SERBP1, SERF2, SERINC1, SERPINB1, SERPINB6, SERPINB9, SERPINE1, SERPINF1, SERPINF2, SERPING1, SERPINH1, SESN1, SETD2, SETD5, SF3B2, SF3B5, SF3B6, SFMBT1, SFMBT2, SFRP2, SFTPB, SGMS1, SGMS2, SGPP2, SH2B3, SH3BGRL, SH3BGRL3, SH3D19, SH3PXD2A, SH3PXD2B, SHROOM3, SHROOM4, SIK1, SIK3, SIPA1L1, SIPA1L2, SIPA1L3, SKIL, SLC11A1, SLC16A7, SLC19A2, SLC20A1, SLC22A23, SLC22A31, SLC24A3, SLC25A26, SLC25A5, SLC2A3, SLC30A7, SLC34A2, SLC35A3, SLC35E2B, SLC38A2, SLC39A11, SLC39A14, SLC3A2, SLC41A2, SLC44A1, SLC4A7, SLC71A2, SLC7A2, SLCO2B1, SLCO3A1, SLIT3, SMAD2, SMAD3, SMAD6, SMAP2, SMARCA2, SMARCC1, SMC5, SMCHD1, SMG1, SMG6, SMIM14, SMOC2, SNCA, SNED1, SNRPD2, SNRPG, SNTB2, SNTG2, SNTN, SNX2, SNX29, SNX3, SNX9, SOCS1, SOCS3, SOCS5, SOD1, SOD2, SOD3, SORT1, SOS1, SOX5, SPACA6, SPAG16, SPAG6, SPAG9, SPARC, SPATS2, SPATS2L, SPCS1, SPECC1L, SPG11, SPI1, SPINT2, SPMIP6, SPNS2, SPON2, SPP1, SPPL3, SPRY1, SPTAN1, SPTBN1, SREBF2, SRGAP1, SRGAP2, SRGAP2B, SRGN, SRP14, SRPK2, SRSF3, SRSF5, SRSF7, SS18, SSBP1, SSR4, ST3GAL1, ST3GAL2, ST3GAL3, ST3GAL6, ST6GAL1, ST6GALNAC3, ST8SIA4, ST8SIA6, STAG1, STAG2, STAP1, STAT3, STAT4, STAT5B, STEAP4, STK17A, STK17B, STK24, STK3, STK33, STK4, STMN1, STMND1, STMP1, STON2, STOX2, STT3B, STX12, STX3, STX8, STXBP4, STXBP6, SUB1, SUGCT, SULF1, SUPT5H, SUPT6H, SUSD6, SVEP1, SVIL, SYAP1, SYN3, SYNE2, SYNGR2, SYNJ2, SYNJ2BP-COX16, SYNPO, SYT17, SYTL3, TACC1, TACC2, TACR1, TACSTD2, TANC2, TANK, TAOK3, TAPBP, TASL, TASOR, TBC1D12, TBC1D2, TBC1D22A, TBC1D4, TBC1D5, TBC1D8, TBCK, TBL1XR1, TCEAL4, TCEAL9, TCF12, TCF4, TCF7L2, TCIM, TCOF1, TENM3, TENT2, TET2, TEX14, TGFB1, TGFBR2, TGIF2-RAB5IF, THBS1, THBS2, THOC2, THSD4, THY1, TIAM1, TIE1, TIGIT, TIMM8B, TIMP1, TIMP2, TIMP3, TJP1, TKT, TLE4, TLK1, TM4SF1, TMCC1, TMED10, TMED4, TMED7-TICAM2, TMEM131, TMEM14C, TMEM232, TMEM50A, TMEM52B, TMEM63B, TMSB10, TMSB4X, TMTC2, TMTC3, TNFAIP3, TNFAIP8, TNFRSF10B, TNFRSF18, TNIK, TNKS2, TNNT2, TNPO3, TNRC18, TNRC6A, TNRC6B, TOM1L2, TOP1, TOP2B, TOX, TP63, TPD52, TPI1, TPK1, TPM2, TPM4, TPPP3, TPRG1, TPSAB1, TPSB2, TPT1, TRA2A, TRAF1, TRAF3, TRAK1, TRAM1, TRAPPC10, TREM2, TRIM2, TRIM44, TRIM5, TRIO, TRPS1, TSC22D1, TSC22D3, TSHZ2, TSPAN1, TSPAN3, TSPAN9, TSPO, TTC3, TTC39C, TTC7A, TTLL5, TUBB, TUSC3, TXN, TXNDC11, TXNIP, TXNRD1, TYROBP, UACA, UAP1, UBA52, UBA6, UBAP1, UBASH3B, UBC, UBE2D2, UBE2D3, UBE2E1, UBE2E2, UBE2H, UBE2R2, UBL3, UBL5, UBQLN1, UBR1, UBR2, UBR5, UCP2, UFC1, UHRF2, ULK4, UNC5C, UPF2, UQCR10, UQCRB, UQCRFS1, UQCRH, USP32, USP34, USP48, USP8, USP9X, USP9Y, UTP4, UTP6, UTRN, UTY, UVRAG, VAMP8, VAPA, VAV1, VAV3, VCAN, VCL, VDAC3, VDR, VEGFA, VEGFD, VEZT, VGLL3, VGLL4, VIM, VMP1, VPREB3, VPS13A, VPS13C, VPS29, VPS37B, VPS41, VPS8, VRK2, VSIG4, VWA5A, VWF, WARS1, WASF2, WASHC2A, WASHC2C, WBP1L, WDFY3, WDPCP, WDR70, WDR74, WFDC2, WIF1, WNK1, WSB1, WWC1, WWC3, WWP1, WWTR1, XPO6, XYLT1, YAP1, YBX1, YBX3, YEATS2, YME1L1, YTHDF2, YWHAE, YWHAH, YWHAQ, YWHAZ, YY1AP1, ZBBX, ZBTB16, ZBTB2, ZBTB20, ZBTB35, ZC3H12A, ZCCHC10, ZCCHC7, ZCRB1, ZEB1, ZEB2, ZFAND3, ZFP36, ZFP36L1, ZFPM2, ZFX, ZFYVE9, ZHX2, ZMAT3, ZMYM2, ZMYM4, ZNF141, ZNF254, ZNF280D, ZNF331, ZNF462, ZNF521, ZNF652, ZNF664, ZNF706, ZNRF1, ZSWIM6
Column: aba1983_Data_S10.txt--gene
Caption: aba1983_Data_S10.txt

Paper: PMC7439502 (part 3 of 4)
